Paper: PMC11017188
Source: Rummagene, which extracts columns of genes from supplementary tables. Genes are given as human symbols even where the study used another organism, and not in the table's order.

Column: biol-2022-0848.nxml-Table_1-Gene
Genes (17): STAT3, SLC2A1, PASK, TMEM132A, JAK2, CDK4, GRB7, MAP1LC3A, KDM4C, HK2, LDHA, BCL2, PDHA1, MYC, JAG1, NPM1, LDHB
